Paper: PMC9990368
Source: Rummagene, which extracts columns of genes from supplementary tables. Genes are given as human symbols even where the study used another organism, and not in the table's order.

Column: 12943_2023_Article_1732.nxml--Gene
Caption: and individual gene knockout studies, CKGscrucial for cuproptosis has been discovered and validated (Table **1**)  Functions and clinical values of cuproptosis validated genesFDX1LIASLIPT1DLDDLATPDHA1PDHBMTF1GLSCDKN2ASLC31A1ATP7AATP7B
Genes (13): ATP7A ATP7B CDKN2A DLAT DLD FDX1 GLS LIAS LIPT1 MTF1 PDHA1 PDHB SLC31A1
